Paper: PMC5309434
Gene lists read by software from the paper's tables and supplementary files (Rummagene). Names were converted to human gene symbols, whatever the organism studied; row order is not kept.

Column: 6132436.f1.xlsx-Sheet1-Unnamed_2
Caption: The Supplementary Material consists of three files. In detail, Supplementary Material S1 lists 470 genes related to epilepsy with their Ensembl IDs and gene symbols; Supplementary Material S2 lists 6,886 RWR genes derived from RWR algorithm with probability larger than 1E-05; Supplementary Material S3 lists 980 candidate genes with permutation FDRs less than 0.05
Genes (461): AAK1, ABCA2, ABCB9, ABCC8, ABL2, ACMSD, ACOT4, ADD3, ADGRG1, ADGRG7, ADGRL2, ADGRV1, ADRA2B, AGPAT3, AGTR2, AHCY, AKAP6, AKR1C4, ALDH7A1, ALG13, ALMS1, ALS2CL, AMT, ANK3, ANKRD12, AP3S2, ARFGEF2, ARHGEF15, ARHGEF9, ARK2N, ARRDC1, ARSA, ARX, ASAH1, ASH1L, ASXL1, ATAD2B, ATIC, ATP1A2, ATP2B4, ATP6AP2, ATP6V0C, B3GNT4, BCKDK, BEND3, BEST2, BRAF, C1QTNF6, C1orf116, CACNA1A, CACNA1G, CACNA1H, CACNA2D2, CACNB4, CAMK2G, CAMK4, CANT1, CASK, CASR, CBL, CCDC125, CCND1, CD46, CDC25B, CDKL5, CDS2, CELA3B, CELSR1, CELSR3, CENPW, CEP55, CHD2, CHD4, CHIA, CHRFAM7A, CHRNA2, CHRNA4, CHRNA7, CHRNB2, CLCN2, CLCN4, CLN6, CLN8, CLSTN1, CNTN2, CNTN5, CNTNAP2, COL4A4, COL6A2, COL6A3, COL6A5, COL7A1, COQ2, COQ3, CPA6, CR2, CREBBP, CRH, CRTAC1, CSMD2, CSNK1E, CSNK1G1, CSTB, CTTNBP2NL, CUBN, CUL2, CUX1, CUX2, CYP26C1, CYP2U1, CZIB, DAO, DCX, DDX50, DENND6B, DEPDC5, DHDDS, DHTKD1, DIAPH3, DIP2C, DNAH7, DNAJC6, DNM1, DPP7, DSG2, DTYMK, DYRK1A, EEF1A2, EEIG1, EFHC1, ELAPOR2, ELOA2, EMILIN3, EPHB1, EPM2A, EXOSC2, FAM133B, FAM50A, FARP2, FARS2, FASN, FCGR2B, FETUB, FIG4, FLG, FLNA, FLNC, FLT4, FRAT2, GABBR1, GABRA1, GABRA6, GABRB1, GABRB3, GABRD, GABRG2, GAS2, GAS2L2, GCM2, GET4, GJD2, GLB1L3, GLIS3, GLRA2, GMEB2, GMPPB, GNAO1, GOSR2, GPR108, GRAMD2A, GRIN1, GRIN2A, GRIN2B, GRN, H2BC5, HADHB, HBS1L, HCK, HCN1, HCN2, HCN4, HDAC4, HEG1, HEMK2, HFE, HIPK3, HNRNPH1, HNRNPU, HRG, HROB, HSD17B10, HSF2, HSPG2, IER3IP1, IFT172, IGSF8, IL27RA, IPO9, IQSEC1, IQSEC2, ITGB4, ITPR1, KCNA1, KCNB1, KCND2, KCNH2, KCNH5, KCNJ10, KCNMA1, KCNQ2, KCNQ3, KCNT1, KCNV2, KCTD7, KLHL11, KPNA7, KRT34, LAMA2, LCE1A, LDLRAD1, LEMD2, LGI1, LIAS, LRRC8D, MAN2A2, MANBA, MAPK8IP1, MAPT, MAST1, MCM9, MECP2, MEF2C, MEOX2, MINDY2, MIOX, MKLN1, MMP27, MRPS23, MRS2, MSANTD1, MTMR11, MTOR, MTRF1, MUC7, MYH14, MYH6, MYO3A, MYO5A, MYO7B, MYO9B, MYOM3, NBEA, NBPF9, NCOR2, NECAP1, NEDD4L, NFASC, NFE2L1, NGLY1, NHLRC1, NIPA1, NIPA2, NKAIN3, NLGN2, NLRP5, NLRP8, NOL11, NOTUM, NPC1L1, NR1H2, NR2F1, NRARP, NSD3, NTSR2, OPRM1, OR10H2, OR10S1, OSBPL5, PACS2, PAK6, PALLD, PAQR8, PASK, PCDH12, PCDH19, PCDHB13, PDCL2, PDIK1L, PIGA, PIGN, PIGO, PIGQ, PIK3AP1, PLA1A, PLCG2, PLXNA1, PLXNB2, PNKP, PNMA8A, PNPO, POLG, PPP1R3B, PPP1R3C, PPP6R1, PRAG1, PRDM12, PRDM4, PRICKLE1, PRICKLE2, PRKX, PRR19, PRRC2B, PRRT2, PSEN1, PSEN2, PTEN, PTK2B, PTPRR, PWWP2A, QRSL1, RAB5C, RALGAPB, RALGPS1, RANBP17, RANGAP1, RAPGEF6, RARS1, RASIP1, RBFOX1, RBFOX3, RD3, RFX3, RGS14, RHOG, RIGI, RIOK3, RMND1, RP1L1, RRP1B, RTKN2, RTP1, RUVBL2, RXFP1, RYR2, SAFB2, SCAF4, SCARB2, SCN1A, SCN1B, SCN2A, SCN3A, SCN5A, SCN8A, SCN9A, SDCBP2, SEMA5B, SERPINI1, SEZ6, SGCE, SKA3, SLAMF1, SLC16A3, SLC1A2, SLC25A12, SLC25A22, SLC26A11, SLC26A8, SLC2A1, SLC35A2, SLC35A3, SLC4A3, SLC5A10, SLC5A12, SLC6A8, SLC8A1, SLC9A6, SLCO1A2, SMG9, SMS, SMURF1, SNAPC3, SNIP1, SNX30, SPG7, SPTAN1, SQSTM1, SRPX2, SS18L1, ST3GAL3, ST3GAL5, STK36, STX1B, STXBP1, SULT1C4, SVIL, SVOPL, SYN1, SYNGAP1, SYTL5, SZT2, TAAR2, TAF1, TAFA2, TBC1D24, TCF4, TENM2, TEX15, THAP1, THAP4, THOC2, TIFA, TK2, TMPRSS5, TNFAIP6, TNK2, TNKS2, TNNI3K, TPTE2, TRIM29, TRIM32, TRIM8, TRIO, TRMT44, TRMT61A, TRMT9B, TRRAP, TSNAXIP1, TSPYL4, TTN, TTYH1, UBE3A, UBR5, UNC5CL, USF3, USP31, USP42, VAMP7, VPS35L, VPS37A, WASHC2C, WDFY2, WDR19, WDR45, WDR62, WDR82, WNK1, WWOX, XPO1, YWHAG, ZBTB40, ZC3HAV1, ZFHX3, ZMYND8, ZNF12, ZNF182, ZNF467, ZNF83, ZNF839, ZSCAN2, ZSCAN21, ZSWIM8

Column: BMRI2017-6132436.nxml--Gene_symbol
Caption: These genes were deemed to be closely related to epilepsy and are listed in **Table 1**  Thirty-three core candidate genes identified by our methodANK2ANK1EPHA7EPHA5PRIKCGPTK7EPHA3PDE6CEPHA4YWHAQGSK3ACALM1EPHB2PRIKCACALM2YWHAEYWHABATP2A2YES1CALML3SGK1CALML6YWHAZMAPK7RRASRAP2ARALARAP1BMRASINSRPAP1ARND1FYN
Genes (30): ANK1, ANK2, ATP2A2, CALM1, CALM2, CALML3, CALML6, EPHA3, EPHA4, EPHA5, EPHA7, EPHB2, FYN, GSK3A, INSR, MAPK7, MRAS, PDE6C, PTK7, RALA, RAP1B, RAP2A, RND1, RRAS, SGK1, YES1, YWHAB, YWHAE, YWHAQ, YWHAZ
